Gene lists read by software from the paper's tables and supplementary files (Rummagene). Names were converted to human gene symbols, whatever the organism studied; row order is not kept.

Genes (20): APC CDKN2B CDKN2C CHEK2 CDKN1A AR CHEK1 ATM AKT1 CDKN1B CDK4 BARD1 BRCA2 BRAF CDK12 CDK6 BRCA1 BAP1 ALK CDKN2A
Column: 41598_2024_62031_MOESM3_ESM.xls-Sheet1-Full_List_of_Genes_on_NGS_Panel

Genes (19): H3C3 EGFR FGFR1 H3-5 GATA3 DPYD FGFR2 FGFR3 CTNNB1 FBXW7 ERBB2 H3-3B H3-3A H3C2 FANCL GNA11 GNAQ GNAS FANCC
Column: 41598_2024_62031_MOESM3_ESM.xls-Sheet1-Unnamed_1

Genes (20): MSH6 MYC PPP2R2A PMS2 MYCN PDGFRA PIK3CA HRAS PTEN KRAS JAK2 NRAS MLH1 POLE IDH2 KIT MET IDH1 MSH2 PALB2
Column: 41598_2024_62031_MOESM3_ESM.xls-Sheet1-Unnamed_2

Genes (18): VHL SRY UGT1A1 RET ZFY TP53 RAD51D RAD50 RAD51B SLC34A2 SDC4 STK11 TP53BP1 RAD54L RB1 RAD51 RAD51C ROS1
Column: 41598_2024_62031_MOESM3_ESM.xls-Sheet1-Unnamed_3

Paper: PMC11102543
